Paper: PMC6618071
Source: Rummagene, which extracts columns of genes from supplementary tables. Genes are given as human symbols even where the study used another organism, and not in the table's order.

Column: IJC-145-901-s002.doc-8-Gen
Caption: paraffin‐embedded (FFPE) tissue blocks from 258 node‐negative, systemically untreated, breast cancer patients (See Table **S1**)  Table S1 Clinicopathological characteristics of tumours in the Mainz TMA. Table S2: Clinicopathological characteristics and literature references for the analysed cohorts Table S3 Lipases in oncogene‐induced senescence in MCF‐7/NeuT cells. Summary of Affymetrix gene array analysis showing transcriptional changes of genes coding for lipases in MCF‐7/NeuT cells exposed to doxycline for different time periods to overexpress the NeuT oncogene. Gene Array expression data are shown as fold changes compared to control (gene expression of 1.0 in MCF‐7/NeuT cells not exposed to doxycycline). Values are the average of three independent experiments. Values marked with asterics represent significant changes (FDR adj. P < 0.05). Table S4 Univariate and multivariate Cox analysis showing association of LIPG mRNA expression (Affymetrix probe set 219181_at) with metastasis free survival (MFS) in four cohorts of node‐negative, adjuvantly untreated breast cancer patients: GSE11121 (n = 200), GSE2034 (n = 286), Transbig (GSE6532 and GSE7390, n = 280) and GSE5327 (n = 58). HR: Hazard ratio; P: P‐value (unadjusted), CI: Confidence interval. Table S5 Association of LIPG protein expression with clinicopathological parameters. Expression of LIPG was determined by immunohistochemistry (IHC) in the tumour tissue microarray (TMA) of the Mainz (GSE11121) cohort. The P‐value was calculated by the two‐sided Fisher test. Table S6 Association of LIPG mRNA with clinicopathological parameters. In a combined cohort of node‐negative untreated breast cancer patients (n = 824) consisting of the GSE11121 (n = 200), GSE2034 (n = 286), Transbig (composed of GSE6532 and GSE7390, n = 280) and GSE5327 (n = 58) cohorts, high LIPG expression (LIPG ≥ 98th percentile) was associated with grade 3 and ER‐negative status. Information on ER and HER2 status is available for all cohorts. Information on grade, age and pT stage is missing for GSE2034 and GSE5327. P‐value was calculated with two‐sided Fisher‐test. Table S7: Univariate and multivariate Cox analysis showing association of PLIN2 mRNA (Affymetrix probe set) expression with metastasis free survival (MFS) in a combined cohort of node‐negative, adjuvantly untreated breast cancer patients (n = 824) consisting of the GSE11121 (n = 200), GSE2034 (n = 286), Transbig (GSE6532 and GSE7390, n = 280) and GSE5327 (n = 58) cohorts. HR: Hazard ratio; P: P‐value (unadjusted), CI: Confidence interval. Table S8: Univariate and multivariate Cox analysis showing association of TXNRD1 mRNA expression with metastasis free survival (MFS) in a combined cohort of node‐negative, adjuvantly untreated breast cancer patients (n = 824) consisting of the GSE11121 (n = 200), GSE2034 (n = 286), Transbig (GSE6532 and GSE7390, n = 280) and GSE5327 (n = 58) cohorts. HR: Hazard ratio; P: P‐value (unadjusted), CI: Confidence interval  Click here for [...]
Genes (9): LIPA, LIPC, LIPE, LIPF, LIPG, LIPH, LIPI, LPL, PNLIP
